Paper: PMC10520540 (part 3 of 3)
Gene lists read by software from the paper's tables and supplementary files (Rummagene). Names were converted to human gene symbols, whatever the organism studied; row order is not kept.

Column: mmc8.xlsx-Table_S7A_Slingshot_clusters-Unnamed_28
Genes (698): TGFBR2, RRM1, ZMAT1, INPP4B, DNPH1, MAD2L1, MCM7, CDKN3, H2AJ, HSPA1A, GALNT6, TESC, DAB2, SMIM14, HEMGN, FGD5, LRBA, ATP2B1, DSCC1, KIFC1, MMRN1, TTF2, ARPC1B, RHOC, SFXN3, BRIP1, SUCLG2, SEMA4D, DLGAP5, USP53, AHNAK, CTSZ, MELK, FYB1, CACNB4, TMEM106C, CST3, CENPA, TIMELESS, UROD, GGH, INTS6, CLSPN, PFKP, RASGRP4, HLA-DQB1, PDE7A, FLNA, PHPT1, ZMYND8, KRT18, CLEC2B, CALCRL, CMBL, IGF2BP2, CLDN15, DDB2, ABHD14B, RAB13, IRF2BP2, FAM107B, CDCA3, MSRB3, CDC6, MAP3K1, SORBS3, TPP1, MECOM, DENND6B, ITGB3BP, CITED2, CDKN1C, MAPKAPK2, MEST, GBP2, RNF24, ANXA5, KIF23, MRPL41, TXNIP, HCST, ABLIM1, PRF1, CD164, LAMTOR1, AVP, ARHGAP22, HDAC9, B3GNT2, RUNX1, PDLIM1, TIMP3, MXD3, KIF4A, TRIM47, PTPN7, MEF2A, ORC6, MAST4, CPNE2, DACH1, NFKBIZ, CCDC69, PHF19, SPIB, MYO1F, SLC39A3, SLFN13, MEF2D, TNFSF10, BNIP3L, MND1, CD82, KLF2, FSCN1, IL27RA, ICA1, SAMSN1, ATAD2, SMC1A, FOS, HOPX, ALDH2, ITM2A, GIMAP1, DTYMK, ZNF33B, CENPM, BLVRA, CAPN2, PCLAF, FOSB, ADGRG5, TNFRSF18, PHACTR2, LGMN, ARHGAP11B, CFAP68, NPR3, SUZ12, LDLR, TESPA1, GSN, NFE2L3, BTG2, IFI44L, MKI67, IFI27L2, OBSL1, HOXA5, JCHAIN, ZFP36, SPDL1, MDK, STING1, TACC3, F2R, NLRP1, IDI1, BUB1, FAM111B, SQLE, BCL2, POLQ, TSC22D3, CKB, CHEK1, TPX2, RIPOR2, SAT1, CPXM1, MLC1, ZNF467, SKA3, LCP2, TMEM205, MAPK12, FAM111A, CD37, ATP10A, LPP, RAD51AP1, CD3D, IRF8, PREX2, S100A10, TMED3, YBX3, DHCR7, MCL1, SAE1, MTURN, KCNE5, MGST3, CYBB, KNSTRN, CNN2, GNAI1, FBXO5, ARL4A, SORL1, HPGDS, PCYT2, ZYX, LMO4, E2F8, HMGCS1, DHFR, CYSLTR1, FANCG, CD109, CKAP2, MFGE8, PROCR, MASTL, NEIL3, UGCG, CORO1C, DIPK1B, PTTG1, ITGB7, AFF3, ESYT1, ASL, FOXM1, IRAG2, GPR146, LPIN1, RFC4, NUF2, ELK3, FBXO43, ADAM8, PTGER4, ANAPC11, HIRIP3, MYH10, OPTN, CDC25C, SCPEP1, CDK1, ANLN, PLEK, KIF15, CKS2, UBE2C, JUNB, IRF7, LRMDA, CDK5RAP2, TUBB6, NRGN, PBX1, HMGN5, TARBP1, INCENP, RPA3, DEPDC1, FADS1, CDCA8, HVCN1, DBF4, TFPI, SSRP1, LIG1, UBE2T, HLA-DRB5, SSBP4, HOXB2, XRCC2, PAK1, NSD2, CDC20, PRSS2, PLIN3, FDPS, NCAPG, HMGXB4, SPNS2, SPNS1, SAMHD1, HIP1, MCM3, NCF1, HJURP, RAB29, ST8SIA6, MTSS1, ARHGAP11A, FCHSD2, PPFIBP1, DEPDC1B, GOLGB1, SMIM10, UQCC2, CD33, CENPW, S100A11, MCM10, TCF7L2, NUSAP1, SVOPL, ERG, ADGRG6, CIT, CYTH4, BRCA2, BEX3, CCDC34, NFKB1, HTR1F, CKAP2L, TM7SF2, TRIM24, FAM117A, PLD4, TNRC18, RGCC, SELENOW, SGO2, SPAG5, ZBTB8A, CCNA2, GMNN, LDLRAD4, NCAPD2, LGALS1, HOXA3, PPP1R15A, OXA1L, PLAGL1, ACY3, JAML, TUBB4B, EZH2, PPP1R14A, HLA-DMB, STIL, NEK2, ARHGDIA, SLC2A6, PHGDH, HMGA2, PRR11, MLLT3, TSC22D1, EVA1B, CEP152, PTPRC, SPI1, NFE2, HMGCR, ADA2, KIF14, EMP1, BRCA1, REC8, NFIA, EGR1, SPNS3, CD63, TNFSF13B, IFI6, GATAD1, GATA2, ARL4C, LAPTM4B, CCNB2, CSF3R, CTNNA1, CYSTM1, KPNA2, TTK, GRINA, LTC4S, MEIS1, GIMAP7, SHCBP1, LYN, DSG2, VAMP5, SH3BP5, RAMP1, FEN1, LIMS1, ITGB2, CTCF, JARID2, RASGEF1B, RUNX2, RABGAP1, ALDH1A1, RDX, MX1, HSPB1, USP1, CYTL1, FXN, H1-0, CNN3, RUNX3, NHERF2, ESCO2, TFRC, MFAP2, SLC35D2, NKG7, CCDC50, STAB1, HLA-DQA2, CENPH, FANCD2, CALN1, RRM2, PROM1, RAPGEF2, PPM1F, ANK3, UNC93B1, DNMT3B, CD55, NCAPG2, TMEM163, TOP2A, CD38, UBE2S, PRAM1, SPOCK2, DNAJC9, FADS3, PPM1K, MYBL2, BEX2, LDOC1, GLIPR1, MANSC1, KIT, SLC75A1, GPSM2, IFITM3, HOXB3, BLM, CD2, ATAD5, CDCA4, GCHFR, FANCI, SLCO3A1, AHR, SH2D3C, PHACTR1, RTKN2, DDIT4, RIN3, PTPN6, CCNF, PDE6G, CHAF1A, CRIP1, TNFAIP8, FADS2, MVD, CAVIN2, CTSW, GNG11, LRP10, PIF1, MS4A4A, RAP1GAP2, SMC2, CCNB1, CORO7, CD7, S100A6, IER2, SOCS2, HPGD, CDKN2D, DAPK1, PKMYT1, TNFRSF4, NKAIN2, TNNI2, CCNG2, CTSD, H2AX, ANTKMT, ATP8B4, C12orf75, BUB1B, HMMR, NDC80, RMI2, FLT3, INSIG1, CLEC9A, ZNF217, ITGA6, GCSAML, FCGRT, NT5C3A, BLNK, NPDC1, IDH3A, MGME1, POLD3, AURKB, CENPN, DUSP1, KIF20A, IL1B, TIMP1, CENPE, MAGED2, SCN9A, TASL, MBOAT7, FAM43A, ATP1B1, PIM1, DST, RAB11FIP1, CD34, EMP3, RAD21, UBE2F, CD9, FCER1G, CKAP5, TYROBP, ASF1B, ANXA1, SERPING1, CAST, HAGH, IL18, CENPF, ACOT11, HELLS, CCDC14, FHL3, BUB3, FDFT1, KIF17, ARL6IP1, SMARCA2, YEATS4, MYCN, KLF6, RNASE6, CHST13, SPTBN1, SPC24, VASP, PCNA, POU2F2, GUSB, ETS1, GBP4, SLC43A3, MICOS13, ADAM28, NCAPD3, NBL1, DIAPH3, CSRP1, TRIM8, CEP55, KIF18A, SYTL4, STAT5A, KIF2C, CENPK, CAMK1D, CEP78, COBLL1, SPC25, NAALADL1, C21orf58, MYCT1, TSPAN2, CKS1B, CAVIN1, GAS7, ANP32E, HERPUD1, ANXA2, EMCN, ITGAL, FKBP2, HLA-DOA, IFTAP, BARD1, CDK2AP2, LILRB2, MGLL, NRIP1, CCDC18, IQGAP2, TROAP, CTBP2, TAOK3, ZWINT, TCEAL4, RRBP1, IL3RA, ZFP36L1, TIE1, CENPU, TAGLN2, TNFAIP2, VAT1, DSN1, CLNK, LY86, KIF22, PSRC1, MSMO1, HLF, ISG15, COL5A1, SKAP1, BIRC5, ESAM, ADGRG1, BST2, ACAT2, NCAPH, CDCA2, NPM2, CRYGD, SGO1, MGST1, SERPINB8, CIP2A, RAB27B, TUBA1C, PLEC, FXYD6, SFMBT2, SERPINE2, JUN, CPAP, ASPM, CFH, CDCA5, CRHBP, PTMS, NME3, CREG1, TUBA4A, SMC4, ISYNA1, KIF11, PLK1, GTSE1, DUSP6, OSBPL3, CDC45, TEX30, PCBD1, RACGAP1, AURKA, AUP1, CIB2, KNL1, CDT1, PLCG2, CEBPB, MRPL33, PRC1, SIL1, CARMIL1, CD4, GPAT3, XAF1, RFC3, TK1, HLA-DQA1, TFEC, LMO2, TSPAN4, EHD2, IDS, RBPMS, MAFG, NIBAN3, TGFBRAP1, NICOL1, HOXA9, PRXL2C, MS4A7, NAPRT, KIF20B, NEGR1, RGS10, ANGPT1, PSAP
